Paper: PMC13770044
Source: Rummagene, which extracts columns of genes from supplementary tables. Genes are given as human symbols even where the study used another organism, and not in the table's order.

Column: sj-xlsx-3-tej-10.1177_20417314261494165.xlsx-Table_S2-Gene_Symbol
Genes (210): ABAT ACHE ACTB ADGRB1 ADORA1 ADORA2A ALK APBB1 APOE ARNT2 ARTN ASCL1 B2M BDNF BMP15 BMP2 BMP4 BMP8B BSN CALM1 CALM2 CALM3 CDK5R1 CDK5RAP1 CDK5RAP2 CDK5RAP3 CHAT CHRM1 CHRM2 CHRM3 CHRM4 CHRM5 CHRNA2 CHRNA3 CHRNA4 CHRNA5 CHRNA6 CHRNB2 CHRNB3 CHRNB4 CHRND CHRNE COMT CPLX1 CXCL1 DLG4 DLL1 DRD1 DRD2 DRD3 DVL3 EFNB1 EGF EP300 ERBB2 FEZ1 FGF13 FGF2 FLNA GABBR1 GABRA1 GABRA2 GABRA4 GABRA5 GABRA6 GABRB1 GABRB2 GABRB3 GABRD GABRE GABRG1 GABRG2 GABRG3 GABRP GABRQ GABRR1 GABRR2 GAD1 GAPDH GCH1 GDNF GLRA1 GLRA2 GLRA3 GLRB GNAO1 GPI GRIA1 GRIK4 GRIN1 GRIN2A GRIN2B GRIN2C GRIN2D GRINA GUSB HDAC4 HDAC7 HES1 HEY1 HEY2 HEYL HMBS HPRT1 HTR1B HTR1E HTR2A HTR3A HTR3B HTR7 IL3 INHBA IPO8 KMT2A MAOA MDK MEF2C NCOA6 NDN NDP NEUROD1 NOG NOS1 NOS1AP NOTCH2 NPTX1 NRCAM NRG1 NRP1 NRP2 NTN1 PAFAH1B1 PARD3 PARD6B PAX3 PAX5 PAX6 PGK1 PHOX2A POU3F3 POU4F1 PPP3CA PPP3CB PPP3CC PPP3R1 PRKCA PRKCB PRKCD PRKCE PRKCG PRKCH PRKCI PRKCQ PRKCZ PRKD1 PRKD3 PTN RAC1 RASD1 RIMS1 RIMS3 RIMS4 ROBO1 RPLP0 RTN4 S100A6 S100B SEMA4D SHH SLC18A2 SLC18A3 SLC1A3 SLC32A1 SLC5A7 SLC6A1 SLC6A11 SLC6A12 SLC6A13 SLC6A15 SLC6A16 SLC6A18 SLC6A2 SLC6A20 SLC6A4 SLC6A5 SLC6A6 SLC6A7 SLC6A8 SLC6A9 SLIT2 SNPH SOX8 STAT3 STX1A STX1B STX3 STXBP1 SV2A SYN1 SYN2 SYN3 SYP SYT1 TBP TENM1 TFRC TNR TPH1 VEGFA YWHAH

Column: sj-xlsx-4-tej-10.1177_20417314261494165.xlsx-Figure_2G-Unnamed_0
Genes (24): ARNT2 ARTN BDNF BMP2 BMP4 BMP8B DLL1 FGF2 GDNF HES1 HEYL INHBA KMT2A MDK MEF2C NDP NOG NOTCH2 NRG1 PAX3 PTN SOX8 STAT3 VEGFA

Column: sj-xlsx-4-tej-10.1177_20417314261494165.xlsx-Figure_4I-Gene
Genes (94): ACHE ADGRB1 ADORA1 ADORA2A APBB1 APOE ARNT2 ARTN BDNF BMP2 BMP4 BMP8B CALM1 CALM2 CALM3 CDK5R1 CDK5RAP1 CDK5RAP2 CDK5RAP3 CHRM2 CXCL1 DLG4 DLL1 DRD2 DVL3 EFNB1 EGF EP300 ERBB2 FEZ1 FGF13 FGF2 FLNA GDNF GNAO1 GPI GRIN2A GRIN2B GRIN2C GRIN2D GRINA HDAC4 HDAC7 HES1 HEY1 HEY2 HEYL INHBA KMT2A MDK MEF2C NCOA6 NDN NDP NOG NOS1AP NOTCH2 NPTX1 NRCAM NRG1 NRP1 NRP2 NTN1 PAFAH1B1 PARD3 PARD6B PAX3 PPP3CA PPP3CB PPP3CC PPP3R1 PRKCA PRKCD PRKCE PRKCG PRKCH PRKCI PRKCZ PRKD1 PRKD3 PTN RAC1 RASD1 ROBO1 RTN4 S100A6 S100B SEMA4D SLIT2 SOX8 STAT3 TENM1 VEGFA YWHAH

Column: sj-xlsx-4-tej-10.1177_20417314261494165.xlsx-Figure_4J-Unnamed_0
Genes (25): ACHE ADGRB1 ARTN BDNF CALM1 CDK5R1 DLG4 DLL1 EFNB1 EP300 FEZ1 GRIN2A HES1 MEF2C NDN NOS1AP NRP2 NTN1 PARD3 PARD6B PPP3CA PRKD1 RAC1 RASD1 ROBO1

Column: sj-xlsx-4-tej-10.1177_20417314261494165.xlsx-Figure_5A-Unnamed_0
Genes (22): ABAT ACHE BSN COMT CPLX1 GAD1 GCH1 MAOA RIMS1 RIMS3 RIMS4 SNPH STX1A STX1B STX3 STXBP1 SV2A SYN1 SYN2 SYP SYT1 TPH1
